Paper: PMC13701905
Source: Rummagene, which extracts columns of genes from supplementary tables. Genes are given as human symbols even where the study used another organism, and not in the table's order.

Column: v1.xml-Table_A1-Construct; v1.xml-Table_1-Construct; v1.xml-Table_2-Construct; v1.xml-Table_3-Unnamed_0
Genes (6): C5 C3 C2 C7 C4A C6
